Gene lists read by software from the paper's tables and supplementary files (Rummagene). Names were converted to human gene symbols, whatever the organism studied; row order is not kept.

Genes (38): GAL, CD9, GDF3, PTEN, FGF5, POU5F1, IL6ST, IFITM1, IFITM2, NR5A2, TERT, LEFTY1, LIFR, KIT, NR6A1, SEMA3A, NOG, GABRB3, COMMD3, GRB7, LEFTY2, CRIPTO, SFRP2, DNMT3B, PODXL, NANOG, FOXD3, FGF4, UTF1, REST, TFCP2L1, BRIX1, NODAL, ZFP42, SOX2, LIN28A, CRABP2, GBX2
Column: bjc2012161a.pdf-4-Unnamed_2

Paper: PMC3349185
